Paper: PMC7719776
Gene lists read by software from the paper's tables and supplementary files (Rummagene). Names were converted to human gene symbols, whatever the organism studied; row order is not kept.

Column: fped-08-583877.nxml--Disease
Caption: currently investigated in pre-clinical and clinical trials by focussing on more prevalent pediatric NMDs (**Table 1**)  Current status of new therapeutic approaches in pediatric neuromuscular disordersSMACMT1ACMSDM1DMDLGMDCongenital myopathiesLamin A/C related muscle diseasePompe
Genes (5): CD2AP, SMN1, DMD, DMPK, PMP22
